Paper: PMC9181267 (part 1 of 4)
Source: Rummagene, which extracts columns of genes from supplementary tables. Genes are given as human symbols even where the study used another organism, and not in the table's order.

Column: mmc4.xls-FILTERED_OLD-INFvsYOUNG-INF_LUN-hsapiens_homolog_ensembl_gene
Caption: Differentially expressed genes between young and older at 1 dpi, related to Figure 1, **Table S3. Differentially expressed genes between young and older at 3 dpi, related to Figure 1**  Table S3. Differentially expressed genes between young and older at 3 dpi, related to Figure 1
Genes (1094): CMTM7, AKR1B10, RCN2, AIFM3, COL6A3, DPF1, ZC3H3, TSPAN6, ZNF195, IRF2BP2, ASPN, HM13, SLC45A3, CLN6, H2BC7, MACROD1, SNAI2, LRP2, ENTPD2, LAPTM5, GBE1, TSPAN14, SH3RF1, G6PC3, ASS1, TMEM243, KHK, ACOT7, WIF1, CST7, PIANP, CHIC2, KLF15, MORC3, RETREG2, PHKB, G6PD, LIMD2, C6orf136, STX1A, SUSD4, CTTNBP2, ISLR2, KLF9, RPS8, SLC16A10, PSMD5, FRMD4A, HAAO, TOR2A, EMID1, HTATIP2, PAPPA2, LAMA2, IRX5, CIDEA, RGS14, TACR1, ESM1, PSME1, PALLD, LOXL2, RPLP2, TNF, RGS1, GORAB, TBC1D19, UBE3B, EEF1G, PLEKHH2, UCK1, DHCR24, MEOX2, ADAM8, CA1, ATP6V1B2, CDC34, IGFBP7, TMEM130, IGFBP2, CFAP144, AIFM2, TTPA, APLP1, CDK14, PLEKHJ1, S100A6, AKAP7, SRA1, TMEM94, RIOK1, PIEZO2, SYNGAP1, SEC14L5, ITGB7, YIPF5, EZH1, MFN2, PRKCI, ATG4D, CNN1, PUS1, TJP1, NR3C1, CDC50B, FBN2, ADAMTS1, PNP, MSLN, SLC16A11, ABHD17B, ALOX5AP, TTYH2, PLEKHM1, CPLX2, CALU, RPS11, ADGRB1, P2RX1, BAIAP2L1, CCDC28A, TLR2, GALNT6, LUM, VRK3, TUBB4A, SNAP25, LRRTM4, PGC, SLC25A22, SEPTIN2, RPL38, CYYR1, SAP25, PXDN, DCUN1D5, SERPINH1, FAM204A, GALT, FGF7, TALDO1, GPC1, BMPER, HDHD5, LXN, RIF1, PSD4, KLK4, SCRG1, NKAIN1, WDR25, DIPK1B, ARHGAP24, FFAR2, VEGFA, MED21, RIN3, CCDC59, STAM, HECTD2, UHMK1, KIF5A, PRR3, MET, GPM6B, NRROS, CUTA, RBL1, ABCA3, SLC8A3, MLC1, ANP32B, SNRPD3, SKIL, ARL1, SEMA3C, CEND1, UBE2Q1, PSPH, TLDC2, PCTP, ARRDC1, APOBEC1, PYCARD, CD180, SYTL1, CPLX1, CNKSR1, DGAT1, RAD23B, ACY3, DERL3, NRP1, TBX4, KCNAB2, SNX5, ITSN1, MPDU1, CASS4, TTC9, EMCN, NDC80, OCLN, ATP13A1, CCNL2, PIM2, B3GAT1, ACVR2A, MPRIP, TNFRSF11B, TMEM41A, GAL, XPNPEP2, SLC6A9, PRKCQ, PLCB2, SMC2, FMNL1, SEC31A, ATAD1, PHPT1, SLC9A5, YPEL5, RAB1A, SNX7, UBE2E2, DPT, MGST3, COQ8B, LYPLA2, ARG1, SNRNP70, NOL9, TOB1, HMGCS2, CD1D, ANXA2, BMP5, H3-3A, RAB20, ADAMTS19, TMEM134, FCN1, CCDC141, GP9, TCEAL8, PAG1, ACAP1, CRABP1, RUFY4, ADAMTS17, SLC25A28, RHOJ, CNN3, ABTB1, EFCC1, CDC25B, RAB37, GTF3A, TSHZ1, SAAL1, NOS3, COL9A3, CTSO, COL4A3, SHANK1, TAGLN, LMOD1, MEST, GALNT9, ARGLU1, AKAP5, DCAF11, HP1BP3, PNO1, TEKT2, FGR, GUCY1B1, DYNLT4, ATG2A, BTG2, FN1, SCN2B, LSP1, TXN2, TRPC6, MRPL28, CTDSP2, TMEM62, SERBP1, SERF2, RNF7, MAPK13, TMX1, BTD, SPTBN2, NUAK2, ADAMTS7, LRRC25, GYG1, PIGU, SLC25A20, DPYSL5, PSPC1, STXBP2, C19orf38, CDK8, CERS4, ABCC3, ARPC5L, PRDX5, CD300LF, MRPS11, COL12A1, ELP6, HPCAL1, NID2, PDE1B, ARPC5, LGI4, MED29, ARHGDIG, PROSER2, TEAD1, NID1, ACTA2, SCUBE2, DRC12, LCN2, C7, ALOX5, UACA, ERRFI1, PPP1R14C, TANK, PER3, PRNP, ADGRB2, RDX, COL3A1, SLC19A2, EEF1A2, ADAM9, FBXO30, BCAN, S100A9, FBLN2, EDNRB, PNMA8B, RACK1, RHOBTB3, CDH13, PDE4B, PFDN5, SEMA4A, DDIT4, KNDC1, EPB41L5, SEMA6D, SERPINE1, WDFY4, PCNP, CTSB, ANTXR1, PRRT2, SLC49A3, TRMT1L, SLC27A6, COX14, CAMK2N2, PSMD4, RHOB, CHSY1, WNT16, DUSP1, RTKN2, PTPRM, VAMP8, ATP6V0E2, C1orf21, SH3BP2, TGFB2, UBE2A, COX6B1, CHL1, SLC2A13, DAG1, CFAP57, MPPED2, PLVAP, FAT3, TSPAN12, MYL9, SPTSSA, PHEX, KCNQ2, TBC1D10C, SPSB2, ROS1, TRIB2, RESP18, CITED2, SUPT4H1, AIP, TREX1, PACSIN1, ITPK1, SGO2, EMP3, FLRT3, CLBA1, AMPH, TBX21, LY6D, NAA60, PCSK5, PON2, ADAMTSL4, TTBK2, ABHD12, SDS, PLOD2, ARFGAP2, IRF3, ATG101, UROD, YWHAB, TPM2, DHX8, ARHGDIA, MEGF11, PMPCA, TLR3, AMPD2, DNAH2, SNU13, ABI3BP, SNTG2, PSMD13, TMEM141, PDE5A, COL1A1, HDAC7, MCEMP1, GIMAP4, TP53INP2, CCDC90B, ANXA5, CELSR2, RAE1, CDPF1, SLC32A1, ABCD1, OTUB1, ARHGAP4, PIH1D1, HEATR3, LOXL1, NELL2, CTHRC1, ZFYVE27, PPIE, RPL34, ACKR1, MAML2, CD63, FSTL1, PADI1, CYP2E1, PRDM1, KRT18, FREM1, ARHGAP25, SESN3, ATP2B2, PLPPR2, SHISA2, LRP6, MZB1, TMEM198, PCK2, CACNG4, AP3S1, PTPRD, NT5M, CASKIN1, TKFC, QTGAL, FZD6, COL4A2, AHSA1, SLA, MFAP2, BRSK2, LRRC73, HYCC1, PRRT1, SGCE, PRR15, RHPN1, BLNK, SLC7A5, BNIP3, SELPLG, TOM1, CYP2S1, PROK2, PLCG2, DRAM1, RAP1GAP2, PDZK1IP1, CLEC2L, LARGE1, MISP3, COX4I1, KCNC1, LAMC1, SRXN1, FBP1, CDC37L1, EIF3F, SFR1, COL5A2, NFE2, C11orf87, SMIM20, NPNT, FERMT2, PHYHD1, TDRKH, MGLL, LRRC23, LIN37, GPATCH3, CHI3L1, TFPI, CRLF1, MRPS14, SBF1, LAT, RPL35A, TAF15, CIAO3, SFI1, WTAP, MMP14, CREM, VAV1, FHL1, HAP1, KIFC2, RECK, OGN, TBC1D17, TMEM86A, DYRK2, NR2F2, PRXL2A, RHBDD3, MGAT3, SMARCA1, EGFLAM, PDPN, SPAG6, HSF2, SRL, JCHAIN, NDNF, RALA, IL10RA, TMEM42, SLC17A7, IFT140, FBXO31, LYVE1, SVBP, MAPRE3, CAB39L, ELOF1, F3, DSTN, TNPO2, CAPG, PLEK, QKI, UGGT2, NPTX1, ADAM15, RETN, LMO3, MACF1, PCDH18, GRK6, S100A8, THOC6, NCKAP5, C19orf12, EGFL6, TKT, SEMA6B, TERF1, CLASP1, DACT1, METTL25, STOML1, POSTN, CDK2AP1, SGSM1, SLC8A2, PFKP, AOC3, AOPEP, LOX, ACTG2, CD200, NRBF2, SMARCAD1, OLFM1, ECH1, NET1, RPS6, ERLEC1, TOGARAM1, VWA5B2, ODAD1, RAC3, SCAMP2, NAXE, LDHD, SEMA6A, ELOVL7, ENTPD4, SEC24D, KLF16, ZNF821, TRAPPC14, IGSF9, RAB5A, SCIN, LAMA4, ARL4A, EXTL2, ARL6IP4, HTRA1, HMCES, VEGFD, CAD, COL15A1, NFAM1, ABHD1, KIF13A, RPH3A, TOPBP1, MYO1B, RSPH1, POU2AF1, HMCN2, CD109, LIPH, TRAPPC1, SPINDOC, CTSF, PCED1B, EXTL1, COL1A2, SLC44A4, F2R, GSTP1, CACNA1C, CDO1, LAMA3, KIF1A, NPY, CSNK1A1, C5AR2, SPRED2, SLITRK6, CCDC157, EIF3I, HYI, CCDC22, PCYT2, CCDC146, MTMR4, SSUH2, RGS5, MASP1, WNT5A, IZUMO4, ALDH1A3, ETS1, STX12, ADAMTS5, NOL3, FERMT3, MUL1, OSGIN2, PPP4R4, PLS3, PRDM5, RAB44, EDN3, TLL1, TEKT5, ADCK5, EMC8, ITM2A, CD34, RPL29, C5AR1, TRIB3, DPF2, MAPK8IP2, GRHPR, PDE3A, PITPNM1, THY1, PGRMC1, FOSB, MINDY1, CYP46A1, LDB1, CCNE2, RGS4, SLC67A1, RYK, JUN, ANK3, IGSF10, GPR37L1, AAR2, SMAP2, TPM4, ZFTA, EOGT, COL4A5, GOLM2, CPZ, TOX3, SLC31A1, PGGHG, IKBKE, THOC7, SLC6A4, GIGYF1, UBA7, SSBP4, LPAR1, NEURL2, SH3BGRL3, CCDC28B, CTU2, DOK2, PLXNB1, GP1BB, LAMTOR2, LSG1, UNC5A, DOC2A, PHYHIP, COLEC12, TRPV2, TIMM21, CDKN2D, DNAJB4, APH1A, PLA2G15, UBE2D1, NCK1, SLIT2, CNTN3, C1orf54, ADRA1A, POGLUT2, CDHR3, ITPKA, SDR39U1, IGSF3, ARRDC3, SLC4A3, STIM2, PLTP, APOLD1, SEMA4F, TMEM222, CFAP99, LYZ, TANGO2, CFAP100, AAMP, COL6A5, ITIH5, NBEAL2, AQP9, CADM1, SPHK1, CDH11, KRT5, MYO6, WNT2, SMIM7, RGS9, EI24, RTN1, MFAP4, PREB, SLC39A14, ISLR, ADAM12, LAMP3, RUNDC3A, CLSTN3, TXNL4B, TCTN2, ANKRD24, ARHGAP17, PCP4, STEAP4, FBN1, EGFL7, COTL1, AMTN, SCARB2, MAD2L2, ECM1, PTPRZ1, TSC22D2, ANKRD54, SPINK2, MYO1F, USP6NL, CFAP65, CCDC180, AKIRIN2, MAT2A, PEF1, PIP4P1, SRSF10, STING1, SPARC, PAQR7, LRRN3, CNDP2, GSTO1, SMIM22, AKR7A3, ADGRG1, FUT8, PKP4, CHORDC1, ELK3, NCF2, PAIP1, SBDS, CES2, CLU, PFKFB4, CLIC1, PDIA3, CASQ1, GPC4, DACH1, SPON1, GSTM1, PFKL, ATG16L2, TPGS2, TMEM106B, DLK1, COL4A1, BICC1, SLC46A1, RNF128, MCL1, PRKAB1, SLC5A6, EPHX2, ERI3, ATF5, UVRAG, URI1, ERICH2, UBE2L6, ANGPTL1, EPB41L2, APBA2, MCRIP1, JPH3, SERPINB1, PFN1, PCDH17, FAT4, SPARCL1, ERP29, SHROOM4, RPL28, MAP4K1, AGPS, RPS14, ERP44, REG1B, ANGPT1, MEX3C, CCT6A, NECAB3, KLHL25, STUB1, CD69, THEM6, CIMAP1B, PLXNB2, EXOSC2, PTK2, S100A14, GFAP, MIEF2, STARD13, ITM2C, MYCT1, C12orf56, PLLP, GNAZ, BCL2L15, KHDRBS1, COPRS, CPT1C, CNIH1, CNGA2, ISCA1, ADGRL2, TEDC2, LAMC2, AGTR1, PKN3, CPNE7, TYMS, NREP, WAS, GNAS, PSENEN, SEPTIN1, NAT9, VILL, LIMK2, NPR1, PDZRN3, SLC37A2, SIPA1L2, CYSTM1, ATXN7L3, LY6E, UBE2V2, STK3, SLC6A12, SEMA5A, EMILIN2, REV1, FOS, RPL24, PSTPIP1, PIAS2, CFAP410, MTMR2, ITGA9, IP6K1, OLFML1, MMP2, TMPRSS2, ADCY5, YWHAQ, NAGS, ROBO2, EML3, FGFR1, ERCC6L2, PLSCR4, GPT, GMFG, DCBLD1, ECM2, RAC2, CD3D, OTUD1, TCIM, FBXL16, ADK, ASPDH, LRRC36, TCIRG1, STMN3, CDKN2A, GFRA3, SUMO3, CTDNEP1, FAM131A, NUDT3, RGS19, SAMD5, FOXF1, SNCB, SNAP91, SH3BGRL, ARL2BP, LDHA, UQCRC1, VPS16, YES1, PLXNB3, HMCN1, SCG3, GRIN1, SLC6A7, DENND6B, HHIP, DYNLT3, PKM, SERPINB7, SPRED1, EIF4H, GPR162, ANKRD13D, SCFD1, HCST, DENND1C, PKN2, WWTR1, TMEM60, SMIM12, PLK5, RPS3, SEMA4D, EIF4A2, NT5C3A, EMP1, RAB18, CAPN5, NECTIN3, DLG4, PIK3CD, MPZL1, RNF167, FBXO2, MYH10, LDLRAD3, RAF1, GPC3, SPRY4, MAML3, TP53BP2, LIN7C, EGLN3, CALM2, SNED1, HEBP1, MVD, EDC4, KIT, KDR, UBXN11, RAI14, RPS24, SH3PXD2A, SALL4, APRT, TRIL, MAFG, NCDN, SGK1, KCNIP2, PPIC, RPL13, CCNI, ASAH1, FARSA, CDHR4, PSAP, UBXN2B, MARCKS, FGD3, DIPK2A, TBX5, SDC2, MAP4K5, MAU2, LSS, SLC3A2, SLC38A5, TMEM139, C1orf162, ADAP2, COLGALT2, DISP2, NUP214, DNASE1L2

Column: mmc4.xls-FILTERED_OLD-INFvsYOUNG-INF_LUN-hsapiens_homolog_associated_gene_name
Genes (1096): JPH3, PCDH17, PACSIN1, TOPBP1, PRKCI, STARD13, LDB1, ITIH5, LMOD1, NFAM1, MCL1, FERMT3, GPR162, PKP4, PPIE, EIF3F, LSP1, ZNF195, SPTSSA, SPRY4, FLRT3, SEC14L5, OTUD1, ATG2A, ECM1, PLXNB2, FOSB, MFN2, TBX5, TKT, TKFC, ANKRD54, CD3D, ANTXR1, NUDT3, IGSF9, RPL35A, EXTL1, MIEF2, HECTD2, CDHR4, GORAB, ERP44, RAB44, CIDEA, CCT6A, NFE2, COX14, VEGFD, FAM204A, CCDC28A, AOPEP, ANGPTL1, TCTN2, TYMS, HYI, ANKRD24, EMID1, RHPN1, RNF167, UBE2V2, SLC8A2, EOGT, MEOX2, DYRK2, LAMA4, NOL9, FUT8, DNASE1L2, LAMA2, PXDN, UBE2D1, EGFLAM, UROD, IGSF3, IZUMO4, ECM2, CRLF1, IP6K1, SSUH2, EPHX2, IGSF10, GP1BB, C12orf56, SLC32A1, WNT2, PGRMC1, TRIL, CCDC90B, PRKCQ, TLR2, PSD4, PCTP, CD300LF, KCNQ2, DCUN1D5, MACROD1, RNF7, AQP9, CTSF, FRMD4A, MAP4K5, PKN3, CDC34, HDHD5, MAML2, MYL9, PIANP, NID1, SLC8A3, DRAM1, COL4A3, SPON1, ZC3H3, SH3RF1, EMP1, SNTG2, ERLEC1, HAP1, MORC3, KDR, GNAZ, PRKAB1, NELL2, GOLM2, RPL13, SGO2, UACA, KIT, LAMA3, PADI1, RECK, PIP4P1, UQCRC1, SLC6A4, SLC25A22, SHROOM4, PDE1B, NOL3, AOC3, B3GAT1, CHI3L1, GRIN1, AMTN, PIK3CD, CYP2S1, PAPPA2, TEKT5, MRPS14, EEF1G, CDC37L1, CD1D, SH3BGRL3, PON2, SLC37A2, CYSTM1, HMGCS2, TNF, PSMD4, MPZL1, NUAK2, RNF128, TLDC2, WAS, CNDP2, SNED1, GAL, ADGRB1, SCIN, SCG3, MUL1, TTPA, BMPER, TMEM130, GNAS, ANXA2, PPIC, SCAMP2, NBL1, TERF1, SLC25A20, PCP4, GPR37L1, YES1, FAM131A, RUNDC3A, PUS1, STUB1, UCK1, LY6E, SPRED2, THY1, SEC31A, TOM1, SEMA6B, SELPLG, PALLD, NRBF2, FREM1, NCDN, CLIC1, ASAH1, MET, CDO1, ECH1, FSTL1, LRRC36, ABCD1, ARG1, CRABP1, ALOX5AP, PHYHD1, CUTA, LARGE1, TEKT2, ADCY5, KHK, MYO1B, CFAP144, SMIM12, HEATR3, ENTPD4, SLC31A1, KRT18, PROK2, AIP, FBXO2, HMCES, CREM, SGCE, TOB1, EIF3I, EMC8, SLC2A13, LOXL1, OTUB1, PLK5, CCNI, GPM6B, UNC5A, ACTA2, SEMA5A, TMEM106B, METTL25, C1orf162, RGS19, OLFM1, PHPT1, F3, XPNPEP2, SNX5, BAIAP2L1, EPB41L2, CPLX2, EPB41L5, C5AR1, RAD23B, COL3A1, TCEAL8, RIOK1, TFPI, CD63, KHDRBS1, NCKAP5, SRSF10, MAD2L2, GIMAP4, UBXN2B, TBX4, ARPC5L, RIF1, MAT2A, MTMR4, SPHK1, SCFD1, HTRA1, RAE1, URI1, DPYSL5, SLC45A3, CDH13, DNAJB4, PKN2, LRP6, SHANK1, PDZRN3, ROBO2, ISCA1, PGC, TANK, OSGIN2, TMEM41A, PDE5A, ATG16L2, LUM, EDN3, S100A9, RHOB, TRIB3, CFAP410, WNT5A, RUFY4, CNTN3, PIEZO2, TSPAN6, SLIT2, SLC6A7, ADAP2, WIF1, ADAM15, CMTM7, LAMTOR2, PFKP, PTPRD, RACK1, TP53INP2, CCDC157, ADGRG1, TBC1D19, COLGALT2, SERPINH1, TMEM60, ARHGDIG, MFAP2, TMEM222, MEGF11, SBF1, JUN, NKAIN1, PLEKHJ1, SMARCAD1, TNFRSF11B, EXOSC2, TTC9, COX6B1, TUBB4A, IL10RA, DSTN, EIF4A2, CNKSR1, LYVE1, ITM2A, CFAP57, KLK4, COLEC12, SEMA4A, NR2F2, TRPV2, C6orf136, ROS1, MAPRE3, GSTO1, FZD6, DYNLT4, PLEKHH2, SEPTIN1, VEGFA, PRRT1, HCST, CTDSP2, DYNLT3, TSHZ1, LMO3, CPT1C, ITGA9, VRK3, RAB37, VILL, VWA5B2, RPL28, RETN, VAV1, ABHD1, IGFBP7, SLC16A10, RPLP2, RAC2, CAMK2N2, NOS3, ARL2BP, FGF7, AKAP7, SLA, DCBLD1, EGFL6, HHIP, GPATCH3, ACAP1, SLC6A12, RIN3, SDR39U1, TRMT1L, COL6A3, THOC6, CFAP100, NPR1, RPL24, NT5M, PHEX, GTF3A, SAP25, PITPNM1, SNRNP70, LDHA, ODAD1, NRP1, ISLR2, CDKN2A, ADAMTS5, LRP2, TJP1, IGFBP2, RPS8, FGR, NAGS, MRPL28, TMEM139, MEST, CCDC28B, HMCN1, CTSB, DRC12, CNGA2, SUPT4H1, CCDC22, SMIM7, CIAO3, STEAP4, RHBDD3, LYPLA2, CCNE2, SLC49A3, NID2, ELOVL7, SYNGAP1, ITGB7, PPP1R14C, PAQR7, ATG4D, AGPS, SCARB2, SFI1, RDX, BTD, TBC1D17, SEMA3C, CFAP99, TXN2, PDE4B, CALU, GYG1, LIN37, ADAMTS7, ERP29, CD200, CHL1, CDC50B, ABI3BP, APRT, PSMD5, PRDM5, GALT, ATG101, COPRS, DACT1, TPGS2, SLC9A5, TMEM94, THEM6, ADCK5, KCNC1, PTPRZ1, GPT, PCYT2, TTYH2, ADAMTSL4, ZFTA, FMNL1, ALOX5, TOGARAM1, CIMAP1B, ARHGDIA, ARL1, PMPCA, TSPAN14, CD109, SFR1, ADGRL2, COQ8B, CA1, CNN1, ARRDC3, ATAD1, RAB5A, CDK2AP1, HDAC7, CITED2, ARRDC1, BRSK2, LIMD2, TRAPPC14, TMEM134, CDK14, HSF2, POU2AF1, SYTL1, GP9, NET1, TANGO2, EDNRB, UGGT2, TPM2, STAM, DHCR24, TSC22D2, CAB39L, KIF13A, AIFM3, HPCAL1, ADRA1A, RHOJ, PRXL2A, LRRC25, AMPH, LAMP3, CASS4, RYK, CDPF1, LRRC23, CDK8, EMP3, SERPINE1, DLK1, YWHAQ, PSPH, ABCA3, TOR2A, SSBP4, ADAM9, TTBK2, ARL4A, UBE2E2, SERBP1, PAIP1, MAP4K1, DPF2, FFAR2, ARHGAP4, AMPD2, DGAT1, CASKIN1, PFN1, DACH1, SLC19A2, REV1, ARGLU1, NECTIN3, DIPK1B, IRX5, TRAPPC1, HP1BP3, WWTR1, COL4A2, CACNA1C, ATP13A1, CELSR2, DENND1C, C19orf12, CLEC2L, DAG1, NT5C3A, SDC2, SIPA1L2, MTMR2, ELK3, ARHGAP17, OCLN, LXN, MPRIP, SLC17A7, COL4A5, ABHD17B, MGAT3, SRA1, APOLD1, PIAS2, PSAP, UVRAG, ITSN1, SERF2, WNT16, CD69, DOC2A, BNIP3, NDNF, SPRED1, PFDN5, SNAP91, NREP, SCN2B, RAP1GAP2, PLOD2, NAXE, PLCG2, ISLR, ETS1, SPARC, STIM2, ELP6, APLP1, ATP2B2, G6PC3, FHL1, EXTL2, EDC4, HYCC1, SUSD4, HEBP1, C1orf54, STOML1, C1orf21, EEF1A2, FGFR1, LGI4, FBXO30, ADGRB2, RPS24, ANGPT1, MLC1, SNX7, PLXNB3, AAMP, FGD3, ADAM8, ENTPD2, NBEAL2, PSME1, GALNT6, SLC16A11, PLPPR2, AKR7A3, SLC46A1, TIMM21, CPZ, CHSY1, PFKFB4, OLFML1, MAML3, SBDS, PLEK, TRIB2, CTDNEP1, MVD, LAT, MASP1, RGS14, SCRG1, AP3S1, VAMP8, CTU2, FCN1, YPEL5, TMEM42, DPF1, IRF3, LRRN3, MPPED2, CES2, EZH1, TAGLN, SNAP25, RAB18, DPT, CLSTN3, HAAO, LY6D, ERRFI1, TCIM, FAT4, USP6NL, MISP3, SLC27A6, P2RX1, CNIH1, ATXN7L3, FBN2, GPC4, RPH3A, ERCC6L2, KIF5A, DIPK2A, BCL2L15, POGLUT2, SESN3, JCHAIN, STX12, SNU13, PPP4R4, KCNIP2, RCN2, KNDC1, BCAN, F2R, ANKRD13D, LSG1, SGK1, IFT140, PCSK5, TACR1, RGS5, CYYR1, KCNAB2, SEMA6D, AHSA1, SERPINB1, PCED1B, SAAL1, TDRKH, NCF2, PLXNB1, CNN3, DISP2, MED29, RTN1, H2BC7, COL1A1, PIGU, MZB1, MMP14, CACNG4, PTPRM, RSPH1, CLASP1, PLSCR4, LOX, PLCB2, TMEM86A, PHYHIP, ADAMTS19, SPSB2, VPS16, MMP2, SAMD5, GFAP, AKIRIN2, GRHPR, SPINDOC, ERICH2, ANXA5, SEMA6A, PDZK1IP1, EGFL7, TMEM198, KLF9, MYCT1, RAB20, HTATIP2, SCUBE2, EMILIN2, S100A8, CTSO, ARHGAP25, GFRA3, MYH10, S100A6, CHORDC1, SH3BP2, PRR3, SPINK2, PDIA3, TEDC2, FBXO31, MRPS11, CEND1, DNAH2, PDPN, AIFM2, CHIC2, RAB1A, PLVAP, COL5A2, TMEM243, KRT5, KIFC2, RPL29, SPARCL1, DLG4, CDH11, SH3BGRL, ACKR1, SRXN1, SLC39A14, NDC80, COTL1, POSTN, DENND6B, RPL38, HMCN2, WDR25, MPDU1, SLC38A5, ANP32B, CCDC180, SNAI2, YWHAB, BMP5, SMIM22, LRRC73, C19orf38, KLF16, RBL1, LDLRAD3, GUCY1B1, TCIRG1, PCK2, NRROS, CCDC59, PIH1D1, PRNP, TMPRSS2, CDHR3, ADAMTS17, MARCKS, APOBEC1, LYZ, RAI14, NECAB3, SUMO3, ACTG2, CALM2, ALDH1A3, RHOBTB3, PNO1, RETREG2, RGS1, COL9A3, TSPAN12, PLS3, PSPC1, SPAG6, ELOF1, EML3, RPS3, SMAP2, PAG1, CLN6, S100A14, ACY3, ATP6V1B2, SVBP, SGSM1, SLITRK6, CYP2E1, PLEKHM1, RTKN2, SPTBN2, EGLN3, COL1A2, STXBP2, DOK2, LIN7C, TPM4, TBX21, SLC5A6, TLR3, NEURL2, GPC1, BTG2, COX4I1, SHISA2, UHMK1, ITM2C, REG1B, PRDM1, FARSA, ARPC5, SMARCA1, PROSER2, RAF1, GMFG, FOXF1, ACVR2A, LAPTM5, UBE3B, TMEM141, PRR15, IKBKE, SLC44A4, TMEM62, CCDC146, QKI, TEAD1, FBLN2, APBA2, PTK2, TBC1D10C, PRRT2, PER3, NR3C1, COL15A1, RESP18, UBA7, CYP46A1, NPTX1, LSS, NPY, ASS1, CTHRC1, AKR1B10, BICC1, CPNE7, GIGYF1, UBE2Q1, TRPC6, PLA2G15, ERI3, MYO6, ARFGAP2, STMN3, TGFB2, C11orf87, ACOT7, NAA60, GBE1, ESM1, PGGHG, ZNF821, CCDC141, FOS, PEF1, SH3PXD2A, COL4A1, APH1A, CD34, KLF15, SMIM20, SLC4A3, PHKB, MED21, ASPDH, ASPN, C7, LIPH, HM13, PLLP, LPAR1, KIF1A, MINDY1, RPL34, TAF15, OGN, PDE3A, RPS11, SALL4, MGST3, DDIT4, RPS14, CLBA1, PCNP, LIMK2, BLNK, PSENEN, WDFY4, FN1, NAT9, LRRTM4, TMX1, AAR2, MYO1F, MCRIP1, SKIL, PNMA8B, LAMC1, TXNL4B, ARL6IP4, SLC3A2, SEMA4F, FAT3, LCN2, RAC3, SMC2, CDC25B, PIM2, IRF2BP2, CAPN5, LAMC2, CAD, CPLX1, CLU, STK3, DUSP1, PKM, ZFYVE27, CASQ1, LDHD, DHX8, UBXN11, ITPK1, NUP214, PSTPIP1, RALA, PREB, PSMD13, FBXL16, SNRPD3, SERPINB7, CERS4, UBE2A, C5AR2, CDKN2D, CD180, ABCC3, ADK, CTTNBP2, RGS9, TP53BP2, CAPG, ADAM12, COL6A5, CSNK1A1, GALNT9, THOC7, MGLL, MFAP4, GSTP1, GSTM1, MAU2, MAPK13, EMCN, ATF5, TNPO2, AKAP5, YIPF5, FBN1, PNP, TLL1, EI24, STING1, KLHL25, COL12A1, MAPK8IP2, MCEMP1, RPS6, UBE2L6, EIF4H, PLTP, MSLN, DCAF11, FERMT2, MACF1, MT-ATP8, SLC25A28, GRK6, SRL, ITPKA, SLC7A5, RGS4, TOX3, TREX1, SLC6A9, ARHGAP24, TALDO1, ABTB1, CCNL2, PFKL, LOXL2, PYCARD, CST7, PRDX5, MAFG, ABHD12, NPNT, ADAMTS1, WTAP, SLC67A1, CADM1, H3-3A, PCDH18, SEC24D, DERL3, GPC3, MEX3C, AGTR1, G6PD, FBP1, SEPTIN2, STX1A, CFAP65, EFCC1, SEMA4D, ANK3, ATP6V0E2, QTGAL, NCK1, SDS, SNCB

Column: mmc4.xls-FILTERED_OLD-INFvsYOUNG-INF_LUN-orthofinder_human_gene_names
Genes (1060): SLC16A11, PFDN5, LUM, CREM, CPNE7, PROK2, AIFM3, TLL1, KIF13A, THY1, TSPAN14, URI1, TCTN2, CNN1, SH3BGRL3, LYVE1, FGR, EOGT, EMILIN2, CFAP410, DYNLT3, PRDM5, HAAO, AP3S1, RGS4, SCN2B, HDHD5, TREX1, RGS5, PLOD2, PROKR1, RPL39, TRAFD1, PYCARD, SPRED1, SMARCAD1, MZB1, CAPG, CDC37L1, IKBKE, SCARB2, SGCE, MAG, COL1A1, CPLX2, CCDC90B, CASS4, SH3BP1, TKFC, GIMAP4, SLC8A3, GSTM5, MYO1B, COL6A1, MAFG, SLC6A9, GPR37L1, UBE2L6, C1orf21, HMCES, TRIB2, TTBK2, AIP, PPIC, RPL35A, KIT, TP53BP2, CCNL2, PIP4P1, ITM2C, COX14, TMEM243, MYH10, PSENEN, MORC3, MRPS14, DPYSL5, LAMA2, HP1BP3, IZUMO4, COL7A1, FIP1L1, LRRC23, ASS1, FGD3, KRT18, BLNK, MMP14, KIFC2, COX4I1, CDH13, AMPH, C1orf54, LAMC2, SLC8A2, RHOB, MYCT1, NPY, ABCC2, ODAD1, MFAP2, SLC2A13, PLVAP, VRK3, KIF1A, AOPEP, CTHRC1, RHOBTB3, SRA1, TALDO1, MGLL, PIGU, IRF3, DHX8, PRKCI, AGTR1, EXTL2, RUNDC3A, COQ8B, NRBF2, MPPED2, COL6A5, PLEKHH2, JPH3, SEC14L5, MARCKS, CDH11, SSUH2, COL4A1, NUDT3, AIFM2, EDN3, RPL24, VILL, EXOSC2, TCIRG1, IL10RA, SHISA2, ANXA5, IGFBP7, VPS16, PCP4, MPRIP, NAT9, ANK3, SGO2, NBL1, ARRDC3, UROD, ASPN, SLC49A3, SGSM1, SNRNP70, TUBB3, LAMP3, RPLP2, STAM, MINDY1, DHCR24, SLC9A5, APH1A, SPRED2, RTN1, TMEM222, FGF13, DOC2A, NDNF, CNGA2, GRK6, SELPLG, ZFTA, LAMA3, ARHGDIG, SDC2, SPINK2, PPP1R14C, EMC8, C5AR1, SEMA6A, TXNL4B, DLK1, WAS, DACT1, ASAH1, ERRFI1, SMARCA1, PFKFB4, ARG1, ARL6IP4, TMEM106B, SNX7, ARL2BP, PNO1, IGSF10, GRHPR, PCSK5, MLC1, SEPTIN1, HECTD2, RAI14, RPS17, PLEK, TTC9, NAA60, LRRC25, WWP2, PDPN, DLG4, BMP5, CNN3, PIK3CD, HMGCS2, SHROOM4, MPZL1, DYNLT4, SUPT4H1, IL11RA, ANKRD13D, BRSK2, FSTL1, SLC25A19, UBE3B, CCNI, RNF167, MAPK8IP2, CDO1, LYPLA2, TACR1, SIPA1L2, TKT, DCUN1D5, VEGFD, SEC24D, TMEM41A, HTATIP2, AHSA1, CFAP65, ROBO2, ERI3, EIF3F, OLFML1, RPL38, SAAL1, WNT5A, PNP, EZH1, ADAM12, OTUB1, HPCAL1, CIAO3, SLA, CACNG4, SERPINB7, ADRA1A, LRRC36, GPC1, UCK1, ANP32B, TPGS2, PRR15, ANTXR1, CCDC28B, PHLDA1, BTD, ACTG2, SFI1, SMIM12, GMFG, F3, ARHGAP25, CLBA1, RAB37, DAG1, NFE2, SPSB2, CALM1, RAB5A, SESN3, SPON1, ADAMTS5, PDZK1IP1, COL12A1, SH3RF1, POU2AF1, SDR39U1, LSM4, NCK1, WTAP, CCNE2, ISLR2, RAC2, PLCB2, RAD23B, PDE5A, KLHL6, EGLN3, CDPF1, RPS3A, RAB18, PREB, C1orf162, FBP1, MSLN, RSPH1, ELP6, IGFBP2, LRP2, STXBP2, RTKN2, CDK14, GSTP1, ACY3, PGC, RESP18, IRX5, STX12, PITPNM1, EEF1G, AOC3, ESM1, UVRAG, FREM1, FBLN2, CHIC2, HEATR3, TIMM23, LY6D, NAXE, SLC4A3, UACA, TMPRSS2, PRDM1, SEMA4F, SLC6A4, TNPO2, PON2, RPS11, PRKAB1, STIM2, B3GAT1, OAS1, RGS14, LIMD2, SEMA6D, RACK1, CFAP57, COL4A3, COLGALT2, ADAMTSL4, SCRG1, HAP1, KCNAB2, CDC34, PLXNB2, PLPP3, FZD6, RBL1, GFRA3, DNAH2, TRIL, FFAR2, GPR132, PDE4B, CYP2S1, MED21, CTSF, CD34, SLC31A1, UQCRC1, FERMT3, MYL9, GP1BB, FOS, LOX, CIDEA, LRRTM4, SEMA4D, ZFYVE27, FBXL16, CA1, TERF1, CASQ1, NUP214, YIPF5, APLP1, ARRDC1, SLIT2, CCDC28A, UHMK1, TMEM62, SLC7A5, GBE1, ABTB1, CCDC22, WWTR1, LGI4, COL3A1, LPAR1, TBC1D19, MT-ATP8, TEKT2, CAB39L, PLEKHJ1, AHNAK2, CDC50B, TSPAN6, ARHGDIB, MACF1, TMEM86A, AQP1, TRMT1L, CCT6A, ERP29, ADGRB2, FUT8, ITGB7, NPNT, SERPINH1, PER3, C5AR2, THEM6, MET, NCKAP5, SCFD1, IRF2BP2, PHPT1, FERMT2, TCEAL8, DPF1, GUCY1B1, SNRPD3, S100A14, PCED1B, SNAI2, STARD13, RGS19, CAMK2N2, FBXO31, RPL18, CDHR3, SLC27A6, SPTBN2, SPTSSA, RPSA, SNX5, CELSR2, SPHK1, PSMD4, FAT4, BNIP3, UBXN11, ERP44, ABI3BP, ARL1, ATG4D, STK3, CD109, RAP1GAP2, ADGRG1, MAP4, SMIM22, AAMP, TOX3, TMEM134, SLC17A7, FGFR1, ATP13A1, SLC25A20, HEBP1, AKR1B1, CYP2E1, PRDX5, WIF1, HSF2, PSMD5, SCG3, ABHD17B, CTDSP2, RETN, HMCN2, ITM2A, TBC1D15, PIAS2, COL4A5, SPARCL1, WNT16, SPARC, GPC3, ITPKA, SCAMP2, CPT1C, MEOX2, PSPH, PLLP, EMID1, SLC5A6, TGFB2, AQP9, NET1, CTU2, TEAD1, SGK1, NUAK2, ELOF1, RNF7, RPH3A, NOL9, PTPRZ1, PDZRN3, ARHGAP24, AKAP5, C11orf87, EEF1A2, STEAP4, IGSF9, CST7, RALA, COTL1, PLSCR4, BTG2, SUSD4, ADK, TOR2A, TFPI, LAPTM5, ECM1, SERF2, F2R, PIH1D1, GYG1, TMEM94, ELOVL7, SEMA6B, NR2F2, PRNP, ATP2B2, NELL2, ZFYVE21, SHANK1, PSAP, DRAM1, SALL4, MMP2, REV1, SDS, PEF1, SFR1, RUFY4, GPATCH3, CD24, ATG16L2, HTRA1, COL15A1, APOBEC1, ENTPD2, VSIR, MACROD1, CD63, ERLEC1, LRRN3, FN1, MAML2, GOLM2, CCDC180, UBE2D1, CALU, SLC25A22, PTK2, PGRMC1, STOML1, DENND1C, RPL34, ADGRL2, MUL1, LAMA4, MAPRE3, DPT, PUS1, RIOK1, ATG2A, HHIP, ATP6V1B2, EIF3I, FBXO6, MAT2A, KCNIP2, SLC25A28, TTPA, ATF5, CPZ, FHL1, TCIM, PDE1B, RGS9, COL27A1, MYO6, PKN3, LAT, NFAM1, LDLRAD3, MRPL28, CHKB, SH3PXD2A, MPDU1, CCDC146, CAD, FARSA, CTSD, NAGS, RPS27A, HYCC1, ELK3, ATXN7L3, GP9, ROS1, EGFL7, TOPBP1, RNF128, ECM2, PGGHG, ADGRB1, CYP46A1, YWHAB, RPS14, NEURL2, ATG101, DENND6B, CERS4, GSTO1, SH3BGRL, SNU13, SMIM20, PAQR7, NOL3, TEDC2, EIF4A2, THOC7, ETS1, NECAB3, GPAA1, SCUBE2, TMX1, PSMD13, PFKP, VWA5B2, DSTN, RHBDD3, LOXL1, CLASP1, KLF16, BMPER, KLK4, DIPK2A, USP6NL, SPAG6, SBF1, ENTPD4, MFAP4, SAP25, LRRC73, UBE2A, ANKRD44, IFT140, MAU2, PSD4, LDHD, DDIT4, PLCG2, DNASE1L2, FBXO30, NPM1, EGFLAM, AAR2, ADAMTS17, MGST3, CDKN2D, NID1, TBC1D10C, PKP4, ERICH2, RHOJ, TANK, RETREG2, TMEM130, UBXN2B, DCBLD1, SSBP4, S100A6, EGFL6, ANKRD54, G6PD, MED29, FAM131A, AMPD2, IP6K1, AKIRIN2, RIF1, EXTL1, COXFA4L2, DACH1, GAL, LXN, RECK, SLC32A1, IQCJ-SCHIP1, SLC6A12, TIMM21, C12orf56, FMNL1, PTGES3, DTNB, LCN2, KLF15, STUB1, COPRS, CDK8, RPL31, GTF3A, SLC45A3, MAD2L2, AGPS, CNDP2, EFCC1, SKIL, CCDC141, ACTA2, ARPC5L, CCDC157, CCDC59, COL6A3, SUMO2, DUSP1, CASKIN1, CAPN5, PRKCQ, AMTN, FOSB, TLDC2, SNED1, CRELD1, SPRY4, RPL27, UBA52, ACVR2A, RPS3, SEMA4A, NPR1, RAB44, PLXNB1, RYK, KNDC1, GPM6B, CD3D, DOK2, GPR162, MYO1F, RAE1, CHSY1, ALOX5AP, EIF4H, PDE3A, CFAP100, PKM, ARPC5, HCST, TRAPPC14, LDB1, WDFY4, SAMD5, TYMS, SLC19A2, SRXN1, CES2, EML3, CTTNBP2, SERPINE1, IGSF3, CMTM7, TMEM141, APOLD1, SMC2, MEST, TTYH2, ITGA9, SLC16A10, BAIAP2L1, ADAMTS1, PLPPR2, GPT, TBX21, PFKL, PPIE, PAPPA2, CDK2AP1, POSTN, CLN6, COL1A2, UBA7, PHEX, TOB1, CSNK1A1L, SMAP2, ANGPTL1, PROSER2, GPC4, POGLUT2, LIMK2, MEX3C, STMN3, PHKB, UBE2Q1, HM13, UNC5A, RDX, QKI, TAGLN, PALLD, ADAP2, NKAIN1, CDKN2A, TOGARAM1, TMEM60, EPB41L2, NOS3, TSPAN12, PNMA8B, PHYHIP, KLHL25, DISP2, GFAP, CD200, CEND1, TMEM139, S100A9, CHI3L1, GRIN1, BICC1, COL5A2, H2BC8, GAPDH, ARL4A, ADCY5, TP53INP2, ABHD1, COLEC12, NR3C1, EPB41L5, YPEL5, MTMR2, MFN2, PIANP, COX6B1, SERBP1, KLF9, FRMD4A, KCNC1, WDR25, PLXNB3, ANGPT1, CFAP99, SEPTIN2, DIPK1B, NID2, YES1, CYYR1, FBN1, JCHAIN, ARFGAP2, FGF7, OTUD1, RAC3, ARGLU1, AKAP7, KIF5A, PLK5, PSPC1, SLC37A2, CDC25B, RPS6, STX1A, CYCS, ANXA2, NT5C3A, GALT, TNFRSF11B, NT5M, LMOD1, TRPV2, CRABP1, SRSF10, SLITRK6, NDC80, UGGT2, TDRKH, TUBB4A, XPNPEP2, RPL13, PCNP, TLR3, LARGE1, SLC6A7, ERCC6L2, UBE2E1, FOXF1, ITSN1, C7, ACOT7, EPHX2, ISCA1, CADM1, NECTIN3, NRP1, SNAP25, C19orf12, SYTL1, SERPINB1, CLEC2L, PAIP1, PSTPIP1, MAML3, JUN, RGS1, TRAPPC1, RCN2, GORAB, SPINDOC, NPTX1, RAF1, CNTN3, CDHR4, EDNRB, ADAM15, CD69, RAB20, RPL28, FLRT3, TANGO2, PLTP, ADAM8, SVBP, CD180, TLR2, SLC38A5, CLU, PMPCA, EDC4, VAMP8, LOXL2, MCL1, TMEM198, PAG1, FAM204A, CFAP144, ATP5MC1, RIN3, ACKR1, LAMTOR2, DOCK8, ABHD12, OLFM1, EI24, EMP1, VAV1, CNKSR1, CD1D, S100A8, ALDH1A3, LYZ, PCDH18, LIN37, NBEAL2, TRPC6, PIEZO2, EMCN, MVD, NAT1, CNIH1, NCF2, TSHZ1, C19orf38, METTL25, SLC46A1, BCAN, PLS3, RPL29, VEGFA, CPLX1, WNT2, MAPK13, ADAMTS19, ADAMTS7, PCYT2, PACSIN1, OGN, LSG1, LIN7C, APRT, MAP4K5, CRLF1, CITED2, GALNT6, FAT3, HYI, HSPD1, PCDH17, RPL27A, KHDRBS1, BCL2L15, DRC12, ABCA3, CHL1, NRROS, EMP3, DNAJB4, G6PC3, DPF2, OSGIN2, RHPN1, ASPDH, SEMA5A, MASP1, PRXL2A, TBX4, TBX5, MGAT3, LAMC1, KDR, THOC6, MRPS11, TXN2, SEMA3C, NCDN, GNAZ, SNAP91, ROBO1, SLC39A14, PIM2, FBXO2, TRIB3, DAP, SBDS, GIGYF1, HDAC7, SNCB, TEKT5, TOM1, SCIN, LIPH, NREP, DYRK2, KHK, ATAD1, P2RX1, PDIA3, PHYHD1, SH3BP2, PLA2G15, ZNF821, ABCD1, PCTP
